Source: Rummagene, which extracts columns of genes from supplementary tables. Genes are given as human symbols even where the study used another organism, and not in the table's order.

Genes (15): KDR, CD86, PECAM1, KIT, PTPRC, POU5F1, CD40, CD4, CD24, NCAM1, CD80, CD34, CD14, CD19, PROM1
Column: WJSC-13-1094.nxml--Unnamed_2
Caption: CD79α or CD19 and HLA-DR surface molecules (negative). As can be appreciated on Table **6**  Frequency of use of iMSC surface markersCD45CD34CD14CD31HLA-DRCD11bCD133TRA181CD19CD24CD3CD40CD56CD80CD86Oct3/4CD4CD20CD79aCD117CD309Sox2TRA-160TRA-161TRA180SSEA-4

Paper: PMC8422924
